Gene lists read by software from the paper's tables and supplementary files (Rummagene). Names were converted to human gene symbols, whatever the organism studied; row order is not kept.

Genes (5): GRB2, SYK, PTPN6, PTPN11, SHC1
Column: Table2.DOCX-0-Gene_symbol
Caption: Click here for additional data file

Paper: PMC9532575
